Paper: PMC8772666
Source: Rummagene, which extracts columns of genes from supplementary tables. Genes are given as human symbols even where the study used another organism, and not in the table's order.

Column: medi-101-e28645-s001.doc-0-Gene_Symbol
Caption: Supplemental Digital Content
Genes (7): ADAM29, ANKRD22, CFAP97D2, LDHB, PRSS21, PRTN3, RPL39
